Paper: PMC11348477
Source: Rummagene, which extracts columns of genes from supplementary tables. Genes are given as human symbols even where the study used another organism, and not in the table's order.

Column: CCHTS-27-2140_SD1.pdf-0-Primers
Genes (18): ACVR1C BTC CDC20 DLG2 EGR2 GAPDH JUN MAL MAP3K13 MBP MPZ NCMAP NGFR PBK PDGFB PMP22 VEGFA WWC1
